Paper: PMC3681679
Source: Rummagene, which extracts columns of genes from supplementary tables. Genes are given as human symbols even where the study used another organism, and not in the table's order.

Column: 1472-6793-13-9-S1.xlsx-expression-GeneSymbol; 1472-6793-13-9-S1.xlsx-normalized_expression-GeneSymbol
Caption: white blood cell counts revealed the expected exercise-induced leukocytosis. NK lymphocytes (defined as CD3–, CD**1**)  Additional file 1Differentially expressed mRNAs and miRNAs  Click here for file
Genes (268): IL1RN, KLRC2, NCAM1, CD247, CNTNAP3, RGS9, TSPAN16, KLRC1, ABCG1, STARD10, KIR2DL4, SH2D2A, CCL4, EEPD1, AGAP1, HSPA1A, ARL11, MYBL1, YES1, HSPA1B, TM4SF19, CD38, IL1RAP, BTNL8, B4GALT6, KLRF1, NMUR1, KIF21A, ADGRG1, NKG7, DNAJB1, SYNE1, CMKLR1, TOX, PADI4, MGP, S100P, BNC2, IKZF2, PRF1, VDR, AKR1C3, GZMB, ARL4C, FGD4, CD177, ST3GAL6, SIGLEC5, MATK, SLC22A4, PROK2, GK5, GPSM2, PARP15, FASLG, CAV1, CEP126, KIR2DS5, PGLYRP1, DHCR24, FGFBP2, PTGER2, NCR3, DHRS9, SLC37A3, PPP1R15A, KLRB1, PRRG4, RAB27B, DGKK, STK39, SPON2, CEP78, S1PR5, FKBP4, SLAMF7, CLEC5A, F2R, TARP, TIGIT, DUSP1, RASGEF1B, CD244, RRAGD, CRISP3, C1orf21, NPC1, OSBPL5, KIR2DL5A, STIP1, KLRC4, ENPP4, HSPH1, CD160, SAMD3, SYTL2, CCL4L1, TKTL1, FHDC1, ZNF600, NFATC2, LINGO2, CACNA2D2, F5, KIR3DL3, PRKCH, COLQ, DNAJB5, ARK2C, DYSF, IL1R2, TRIB1, SYT11, HEG1, ABI3, ORM1, ALOX15, CCR2, B3GNT5, MS4A2, NFE2, ANKRD22, ADGRG3, ELOVL6, USP28, COLGALT2, PYHIN1, KLRG1, ADHFE1, CDC42EP2, FFAR2, TGFBR3, PRR5L, HIP1, PTCH1, NCR1, OR2B6, CLEC4D, HAVCR1, LRRC4, SLC4A4, WLS, ANKRD36, BMX, CD226, IL12RB2, YPEL1, CXCR5, STAT4, FCAR, RUBCNL, LGR6, CIMAP2, MYC, MINDY1, MTSS1, SLFN13, ADAMTSL4, EPB41L4A, KIR3DL2, RFLNB, RBP7, TLR3, QPCT, JAKMIP2, ST8SIA6, HLX, ABCB1, DTHD1, MMP8, LRRN1, HDC, MNAT1, LILRA5, FCGR1A, MTARC1, NLRP12, PTGDR, NR4A2, PIP4P2, GNPTAB, S100A9, PPM1L, PLAC8, HAVCR2, MANSC1, TBC1D31, DAB2, TXK, MLC1, AKAP5, TMEM88, CXCL1, ADGRG5, CYP4F3, SLAMF6, SH2D1B, GRIK4, KIR2DS2, LSMEM1, FOS, KIR2DL1, POFUT4, PPP2R2B, KIR2DS1, IL2RB, GOLGA8H, KIR2DL3, NFIL3, MMP9, SLC26A8, FCRL6, CTSW, ARHGEF9, ZBTB16, ROPN1L, KLRK1, KLRD1, TFDP2, AGK, KCNJ2, PTTG2, CCL5, KLRC3, RHOBTB3, XCL2, EOMES, MTMR2, FOLR3, HEATR9, AUTS2, KIR3DL1, RFX2, TTC38, AREG, KIR2DL2, TSPYL1, LRRC75A, H1-2, GNLY, GZMA, FOSL2, C12orf75, OR56B1, FAT4, CX3CR1, RNF125, IGFBP7, CRISPLD2, KIR3DS1, KIR2DS4, GNGT2, RHOC, TBX21, GZMH, ENPP5, GNAL, PDGFD, EREG, HSPB1, APOBEC3G, PRSS23, PTGDS, GSAP, MEX3C, PDK4, NCALD, PHLDB2
